Gene lists read by software from the paper's tables and supplementary files (Rummagene). Names were converted to human gene symbols, whatever the organism studied; row order is not kept.

Genes (5): C5 C3 C2 C6 C4A
Column: main.nxml-Table_3-Class; main.nxml-Table_3-Unnamed_5

Paper: PMC12305711
